Paper: PMC8040717
Gene lists read by software from the paper's tables and supplementary files (Rummagene). Names were converted to human gene symbols, whatever the organism studied; row order is not kept.

Column: jcav12p2582.nxml--Gene_ID
Caption: sets to identify the prognostic CCRGs respectively. The results showed that the expression of 3**1**  Descriptions of CCRGs of the risk-score model in Cox proportional hazard regression analysisCDAPOU2AF1TUBB6SPAG8NT5EARRB1DDIT4HALPHLDB2AGMATALOX5APRALGAPA2TIGD3PNPLA6ALPLTREM1VSIG4CD300CHIST1H2BHWNT10A
Genes (20): AGMAT ALOX5AP ALPL ARRB1 CD300C CDA DDIT4 H2BC9 HAL NT5E PHLDB2 PNPLA6 POU2AF1 RALGAPA2 SPAG8 TIGD3 TREM1 TUBB6 VSIG4 WNT10A
